Gene lists read by software from the paper's tables and supplementary files (Rummagene). Names were converted to human gene symbols, whatever the organism studied; row order is not kept.

Genes (35): RNF14, ADAMTS2, SIK2, IREB2, RNH1, IRF4, ADAMTS10, ZBTB21, PFKFB2, MDN1, ELL2, DUSP7, NR4A2, MAP3K12, ERCC4, TP53I3, ELF1, AMPD2, CSNK1E, SESN3, SUGP1, DUSP16, ILKAP, NBEAL2, LONRF1, MGAT5, TFIP11, SPEN, PLCH2, CBL, XRN1, TCF12, KAT6A, AHNAK, DPAGT1
Column: 12967_2018_1739_MOESM3_ESM.docx-6-Target_gene
Caption: as having stable disease. The characteristics of all subjects are summarized in Additional file **3**  Additional file 3: Table S1. Clinical characteristics of SLE patients and healthy controls. Table S2. Primers for validation of miRNA and mRNA by quantitative PCR. Table S3. Clinical characteristics of patients under survey and the mapping properties of their RNA-seq and small RNA-seq datasets. Table S4. Differentially expressed miRNA in PBMCs of SLE patients and normal controls. Table S5. Enrichment by Gene Ontology cellular processes. Table S6. Most relevant networks of the target gene of miRNAs. Table S7. Target gene associated with the metabolic process. Table S8. miRNAs differentially involved in the development and function of SLE

Paper: PMC6303892
